Paper: PMC4890936
Gene lists read by software from the paper's tables and supplementary files (Rummagene). Names were converted to human gene symbols, whatever the organism studied; row order is not kept.

Column: pcbi.1004898.s014.xls-Sheet1-Gene_Name
Caption: Jurkat cell kinase ubiquitination data.Log2-fold-changes (L2FC) and adjusted p-values as calculated by MSstats (see Materials and Methods) for ubiquitination sites in Jurkat cells infected with HIV. UniProt accessions, gene names, descriptions, and modified site positions are indicated; multiple accessions separated by semi-colons indicate sites for which peptide sequences were identical between multiple UnirProt entries. L2FC and adjusted p-values are indicated for the following comparisons: HIV-infected vs. uninfected cells, HIV-infected and MG-132-treated vs uninfected and MG-132-treated cells, and uninfected MG-132-treated and uninfected untreated cells.(XLS)  Click here for additional data file
Genes (85): AKT1, AURKB, BUB1, BUB1B, CAMK4, CAMKK2, CDC7, CDK2, CDK4, CDK5, CDK6, CDK7, CDK9, CHEK1, CLK3, CSK, CSNK1A1, CSNK1A1L, CSNK2A2, DAPK3, DCLK1, EEF2K, FES, GAK, GRK2, GRK3, GRK6, HIPK1, IGF1R, INSR, IRAK1, JAK1, KALRN, LCK, MAP2K1, MAP2K2, MAP2K3, MAP2K7, MAP3K14, MAP4K1, MAP4K2, MAPK1, MAPK14, MAPKAPK5, MASTL, NEK2, NEK7, OXSR1, PAK2, PAN3, PDGFRB, PDIK1L, PIK3R4, PIM3, PINK1, PKMYT1, PLK1, PLK4, PRKACB, PRKAG1, PRKCA, PRKCB, PRKCQ, PRKD2, RIOK2, RIOK3, RPS6KA1, SLK, STK17B, STK26, STK38, STK38L, STK40, TAOK1, TBK1, TGFBR1, TP53RK, TRPM7, TTK, TYK2, UHMK1, ULK1, ULK3, VRK1, ZAP70
